Paper: PMC11778054
Source: Rummagene, which extracts columns of genes from supplementary tables. Genes are given as human symbols even where the study used another organism, and not in the table's order.

Column: ACER-48-2010-s003.xls-Sheet0-Unnamed_1
Genes (359): PRKACA, GOLPH3, STOML2, ASAH1, COL18A1, PDK4, FLOT2, ACADL, SLC25A44, SIRT5, PDE3B, KRAS, PTPN1, SERPINA6, SIRT3, PON1, GC, APOA2, SOAT2, GPAM, PRODH, ABHD5, ADH1C, ASGR2, CNPY2, ARHGDIA, PLA2G4A, NAMPT, P2RX4, HSD11B1, DPP4, CYP3A7, LDLR, APOM, AKR1B1, ACER3, HINT1, HRAS, CIDEB, FASN, LACTB, POR, PCK2, ELOVL1, RDH16, PNPLA2, MIF, PEMT, BCAP31, CD14, CFB, MBOAT7, CES1, BPNT1, DGUOK, LPGAT1, ABCB11, PHYH, ACACB, PCYT2, DHRS3, LRAT, ELOVL5, HPN, TMCO1, PRKAB1, LRPAP1, CS, HSPA5, EPHX2, MACROH2A1, ABCB4, NDST1, APOE, LYPLA2, GPAT4, SLC27A4, DHCR7, SAR1B, ACLY, CYP3A4, HADHA, AHSG, CD36, PNPLA3, PI4KA, MAP2K1, ENTPD5, GLA, PTPMT1, GLUD1, NAT2, PRDX6, ATP2A2, ATP7B, AMACR, FH, ATP1A1, ARF6, CERS2, LTA4H, FABP1, RAC1, ARSA, CTSS, DIO1, SCARB1, FITM2, ANGPTL6, ATP5IF1, PLIN5, HP, CRAT, HAX1, DGAT1, PNPLA8, ACOT12, LIMA1, SLC27A2, PTBP1, VDAC1, C3, VAPA, FMO3, MDH2, VNN1, AGPAT2, RHOA, NUCB2, FAAH, ANXA5, G6PC1, PCTP, ARFRP1, SEC14L2, EHHADH, ACAT2, DDX5, CTNNB1, AIFM1, LRP1, FGL1, NQO1, ECI1, PCYT1A, ACACA, GPX1, CPT1A, PRDX3, PON2, CYP27A1, FUCA1, PDZK1, VDAC2, RAB9A, RBP4, CYBB, HSD17B4, GFER, ABHD6, SLCO2A1, VAC14, DECR1, CTSD, CLU, PRKCA, APOC4, TFAM, VTN, PRDX5, ITGB3, ACSL3, PRPF19, STAT3, PTGES3, RAB2A, SCP2, OXSM, PRKAA2, SMPD1, ALB, HSD3B7, CYP1A2, PTH1R, CREG1, HPD, UQCRFS1, SURF4, GPD2, CISD2, LCAT, ADIPOR2, SLC25A24, STS, PSAP, GNAQ, PDCD6IP, ANXA6, CYP17A1, CISD1, NPC2, HINT2, DNM2, BCHE, ME1, FLOT1, PYCARD, SIGMAR1, SGPL1, SDHD, JAK1, NPC1, ALDH1A1, GSTK1, STIM1, CEACAM1, NHERF1, ETNPPL, H6PD, APOA1, ACAT1, FKBP4, LIPC, LPCAT3, ABCC3, LGALS3, ACOT2, GNAS, FDFT1, SLC3A2, APEX1, BHMT, SOD2, TTR, SEC16B, SRSF2, CR1L, CYP8B1, SERPINA1, ALDH8A1, SAA2-SAA4, SLC4A4, TTPA, MTOR, GCKR, CHP1, AMFR, OMA1, HSD17B12, ACOT13, FMO5, PCK1, ACO2, PLA2G15, LIPE, ABCC2, MTTP, PLIN3, VAMP3, GSTA1, EEF1A2, NAGLU, HSD17B13, CDS2, HMOX1, TMED2, LGALS8, ASGR1, MFN2, ACSL4, SLCO1B3, GNE, UGT1A1, PLIN2, MRC1, G0S2, PLG, FADS2, SPHK2, ICAM1, CIDEA, GLB1, OSBP, CRP, PDK2, RPTOR, DHCR24, HEXB, DPP7, UBE2J1, SDHB, MGLL, COMT, TGM2, STARD10, SOD1, AGMO, RAB7A, AGT, CYP2E1, CD38, SLC22A1, PLPP3, PGS1, ALDH3A2, SERPINA3, PON3, ORMDL2, HADH, GALNT2, STEAP4, RBP1, AADAC, IDH1, DBI, SLC27A1, SEC24A, NCEH1, RAB27A, EPB41, XDH, SPTLC2, EEF1A1, KNG1, MLYCD, APOA4, ABHD12, NNT, CERS6, SRD5A1, RGN, LMNA, F2, CYP4A11, CYP7A1, ABCD1, GNA11, SLC37A4, AZGP1, SULT1E1, ACSL1, ACSS2, PTGS1, ACADS, ACP6, APOB, MPC1, BCL2L1, BCO2, FCGR2B, PEX11A, EGFR, LIPA, OSBPL8, ATAD3A, VAPB, C1QA, GBA1, ITGA1
